Paper: PMC13781742
Gene lists read by software from the paper's tables and supplementary files (Rummagene). Names were converted to human gene symbols, whatever the organism studied; row order is not kept.

Column: v1.xml-Table_1-Primer
Genes (18): MITF SNAI1 GAPDH TAP2 ZEB1 ZEB2 IFNB1 HLA-B HLA-A IRF7 TAP1 AXL TWIST1 IFNA1 IRF9 HLA-C STING1 CXCL10

Column: Table5.xlsx-Sheet1-Unnamed_1
Genes (97): CCRL2 ISG15 DDX60 IRF7 RIPK2 SP110 BATF2 ISG20 PSMB8 TRIM26 MVB12A NCOA7 IL7 NUB1 PNPT1 TMEM140 IFIH1 ELF1 CMTR1 C1S CXCL10 TRIM21 RNF31 PSMA3 IFITM2 OGFR TENT5A CSF1 MX1 TRAFD1 TRIM5 BST2 IFI44 SLC25A28 OASL EIF2AK2 TRIM14 IFIT2 GMPR CD74 RTP4 PLSCR1 HLA-C CNP STAT2 IRF2 GBP4 LGALS3BP B2M IRF9 LAP3 PSME2 IFI27 UBA7 LPAR6 RSAD2 MOV10 EPSTI1 HELZ2 IFITM1 IFI44L UBE2L6 TDRD7 CMPK2 ADAR CD47 TRIM25 SELL PSMB9 LY6E IFIT3 WARS1 OAS1 DHX58 CASP8 IL15 SAMD9 IFI30 HERC6 SAMD9L PARP9 IRF1 NMI TAP1 CXCL11 IFITM3 PSME1 IL4R PARP12 CASP1 LAMP3 GBP2 PROCR TXNIP IFI35 PARP14 USP18

Column: Table5.xlsx-Sheet2-Unnamed_1
Genes (89): OAS2 CDC37 PTPN11 IFNE YTHDF3 IFNA10 IRF3 IKBKE SIN3A IFNA8 PTPN1 SHMT2 IFNA4 IFNA5 SHFL UBE2K HDAC4 IFNW1 STAT1 RNF185 RBM47 OAS3 IFNA6 IFNA13 IFNA16 SAMHD1 EIF4E2 FADD ADAR NLRC5 IFITM1 IRAK1 TRIM56 IFNK USP29 STAT2 USP18 YTHDF2 PTPN6 DCST1 IFITM2 SMIM30 TRIM41 GIGYF2 IFNA21 CACTIN TYK2 IFNAR2 PTPN2 METTL3 TTLL12 IFNA7 TRIM65 IRF7 AZI2 TBKBP1 MYD88 IFNA14 ZBP1 TBK1 TANK ISG15 TRAF3 IFNA2 IFI27 SMPD1 IFIH1 MMP12 MAVS IFNAR1 JAK1 WNT5A IFNB1 IFIT1 SP100 TREX1 IFNA1 MX1 OAS1 TRIM6 IFITM3 SETD2 IFNA17 LSM14A USP27X CNOT7 MUL1 CH25H STING1

Column: Table5.xlsx-Sheet3-Unnamed_2
Genes (66): PHLDA2 FAT3 PXYLP1 ABCA6 HHEX DEPDC7 CADM1 STK32B SLITRK6 PCSK5 TMEM47 LRRC15 AIM2 EHF CHST2 TMEM171 NES SOX2 SFRP1 EML1 SH3PXD2A RAMP1 IER3 MAP1LC3A S100A6 DRD2 PMEPA1 NRXN3 KIAA1755 WNT5A SQOR TCAF2 FOXC2 SEMA3B MUC5B FAM135B SHISA2 FLT1 FEZ1 ST8SIA5 TGFA CACNA2D3 ITGB8 GLI2 OPRD1 CSRP2 TSPAN13 SULF1 ZNF469 CXCL8 TGFBI CHST1 NTM PLA2G7 CTSS CADM3 CYB5R2 ANGPTL4 CD96 SLC24A3 CCL2 GDNF BST1 TFAP2C SERTAD4 CEMIP

Column: Table5.xlsx-Sheet3-Unnamed_4
Genes (29): SORL1 PLBD1 ALDH1A1 CX3CL1 PCDH7 COL11A2 SEMA3E MCAM ANO4 FXYD3 LRRTM4 SCRG1 LSAMP BCHE XYLT1 SELENBP1 RAPGEF4 GDF11 NELL1 MMP15 PRSS33 MAMDC2 EBF3 COL9A1 NPR1 TSPAN7 PCSK6 SOD3 RNASE1

Column: Table5.xlsx-Sheet3-Unnamed_6
Genes (62): ABCB5 ABCD1 ENTHD1 CCL18 OCA2 RGS12 PRDM7 TRPM1 TNFRSF14 GPR143 TPPP CDH1 IL16 VEPH1 SEMA6A LXN PRKCB EPHA5 FAM174B SACK1H SLC16A6 TTC39A HSD17B14 TRIM63 MLANA ADCY2 ANKRD30B H2AJ APOLD1 DENND2D MYO1D HMOX1 NR4A3 RNF144B CCDC171 SLC7A8 FYB1 RUNX3 QPCT CDH3 CEACAM1 PRUNE2 GFOD1 SLAMF7 KCP CFAP61 AKAP19 PYCARD MAPK4 NAV2 ADAM23 MAT1A TSPAN10 RNLS KCNAB2 ZDHHC11B TDRD3 DNAJA4 ATP6V0D2 IL12RB2 CAPG GOLGA7B

Column: Table5.xlsx-Sheet4-Unnamed_4
Genes (50): PRMT2 TM2D3 CIDEA PKIG OGFRL1 PSMC2 RASSF3 RSU1 HSD3B7 PNP ALDH9A1 SLCO4A1 PIGH TMEM204 HPSE2 CXorf65 MFF PIGF PTN MICAL2 NOAZFP SPG21 NIT2 ATPAF2 YIPF1 SNAP29 TMEM192 EDNRB MDH1 OSGEP TMEM120A RAB38 SWI5 POLR3C CHAF1A CDSN SMIM10 CA14 AIG1 BECN1 TBC1D22A SERPINF1 ARSI XPNPEP1 CRYM WDSUB1 SRA1 MAD1L1 SURF1 SEC11C

Column: Table5.xlsx-Sheet4-Unnamed_6
Genes (36): DAZAP2 TRIM29 RIC3 APOD LGALS3 EMX2 FSTL4 CLU CD36 CEBPD MT2A CHADL S100A6 HLA-B POU3F3 MAP6 KRT1 LGALS7B HSPB3 SPECC1 CFAP144 BEX5 SEPTIN4 TSC22D3 NDRG2 TMEM47 FXYD3 KIF1A CAPG ABCG1 MT1M CES1 GBX2 CRABP1 TGFBI IFI27
